Gene lists read by software from the paper's tables and supplementary files (Rummagene). Names were converted to human gene symbols, whatever the organism studied; row order is not kept.

Genes (198): ABAT, ABCA7, ABHD11, ACCS, ADARB2, ADCK2, ADIPOR2, AHCTF1, AHI1, AKR1A1, ANAPC13, ANGPTL6, ANKH, ANKRD55, ARL11, ATIC, ATL2, ATP1A4, ATP2C2, ATP9B, B4GALNT3, BLM, C2CD5, C3, CACNA1G, CASQ1, CBFA2T3, CCDC15, CCDC69, CCNA1, CCS, CD200R1, CD8A, CDCP1, CDHR2, CEP170, CHST6, CLMB, CNN2, CNOT1, COL23A1, COL5A3, COQ2, COX6B2, CPSF2, CRELD1, CRY1, CTSG, CTSO, CUX1, DCLK2, DCTN5, DENND2D, DGKQ, DIPK1A, DNAAF1, DNAJB6, DSTN, DYNLT5, ECHDC2, EIF3G, EPB41L4B, EPHA1, ERCC3, EXT2, FBXO31, FCRLA, FPGS, FTCD, GCNT4, GDF7, GLDC, GM2A, GSDME, GSTM4, GTF2H5, HLA-DQB1, HLA-F, HSD17B4, IGFBP2, IGSF22, IL16, INPP5B, IPO9, IRAK2, IREB2, IRF6, ITIH4, ITM2C, JUP, KCNN4, KLC1, KLHL5, KRTAP5-9, LDHA, LDHC, LILRA1, LIPE, LRATD2, LRPAP1, MDM2, MGAM, MKNK1, MLLT1, MMP19, MRPS6, MTSS1, MTUS1, MYO1D, MYRF, MYZAP, NAGK, NEURL1B, NIPAL2, NOA1, OVOL1, OXTR, PALD1, PANX1, PDCD5, PDLIM4, PHLDA2, PHYKPL, PI16, PIP5K1C, PLD1, PLEKHF2, PM20D1, PNMA8B, PNP, POU5F1B, PPP2R5A, PRDX2, PROK2, PTPRS, RAB23, REX1BD, RMI1, RNASEH2A, RNGTT, ROBO3, RPS5, RPS6KA4, SAMD3, SCIMP, SCO1, SCP2, SDK2, SEC16A, SEMA4B, SERINC5, SERPINB6, SETD9, SF3A3, SGTA, SH3BP5, SHFL, SLC12A7, SLC22A31, SLC22A5, SLC35F3, SLC67A1, SLFN12, SLFN5, SMG9, SPATA16, SPATA20, SPATC1L, SPTLC2, ST6GALNAC6, STX1A, SYCP2L, TBC1D14, TCP11L1, THBS4, TMEM120A, TMEM170A, TMEM259, TMEM41B, TMTC4, TNFRSF10A, TRIM58, TRIM6, TSPAN33, TTC21A, UMPS, UST, UTP11, VLDLR, WASHC2C, ZC3H12D, ZDHHC2, ZGRF1, ZNF135, ZNF155, ZNF33B, ZNF438, ZYX
Column: mmc11.xlsx-Table_S9-Unnamed_7
Caption: (blood and lymphoblastoid cells), with 85% also concordant for allele over-representation directionality (Figure 7D; **Table S9**)  Table S9. List of ATAC-QTLs that are eQTLs, related to Figure 7

Genes (199): ABAT, ABCA7, ABHD11, ACCS, ADARB2, ADCK2, ADIPOR2, AHCTF1, AHI1, AKR1A1, ANAPC13, ANGPTL6, ANKH, ANKRD55, ARL11, ATIC, ATL2, ATP1A4, ATP2C2, ATP9B, B4GALNT3, BLM, C2CD5, C3, CACNA1G, CASQ1, CBFA2T3, CCDC15, CCDC69, CCNA1, CCS, CD200R1, CD8A, CDCP1, CDHR2, CEP170, CHST6, CLMB, CNN2, CNOT1, COL23A1, COL5A3, COQ2, COX6B2, CPSF2, CRELD1, CRY1, CTSG, CTSO, CUX1, DCLK2, DCTN5, DENND2D, DGKQ, DIPK1A, DNAAF1, DNAJB6, DSTN, DYNLT5, ECHDC2, EIF3G, EPB41L4B, EPHA1, ERCC3, EXT2, FBXO31, FCRLA, FPGS, FTCD, GCNT4, GDF7, GLDC, GM2A, GSDME, GSTM4, GTF2H5, HLA-DQB1, HLA-F, HSD17B4, IGFBP2, IGSF22, IL16, INPP5B, IPO9, IRAK2, IREB2, IRF6, ITIH4, ITM2C, JUP, KCNN4, KLC1, KLHL5, KRTAP5-9, LDHA, LDHC, LILRA1, LIPE, LRATD2, LRPAP1, MDM2, MGAM, MKNK1, MLLT1, MMP19, MRPS6, MTSS1, MTUS1, MYO1D, MYRF, MYZAP, NAGK, NEURL1B, NIPAL2, NOA1, OVOL1, OXTR, PALD1, PANX1, PDCD5, PDLIM4, PHLDA2, PHYKPL, PI16, PIP5K1C, PLD1, PLEKHF2, PM20D1, PNMA8B, PNP, POU5F1B, PPP2R5A, PRDX2, PROK2, PTPRS, RAB23, REX1BD, RMI1, RNASEH2A, RNGTT, ROBO3, RPS5, RPS6KA4, SAMD3, SCIMP, SCO1, SCP2, SDK2, SEC16A, SEMA4B, SERINC5, SERPINB6, SETD9, SF3A3, SGTA, SH3BP5, SHFL, SLC12A7, SLC22A31, SLC22A5, SLC35F3, SLC67A1, SLFN12, SLFN5, SMG9, SMIM35, SPATA16, SPATA20, SPATC1L, SPTLC2, ST6GALNAC6, STX1A, SYCP2L, TBC1D14, TCP11L1, THBS4, TMEM120A, TMEM170A, TMEM259, TMEM41B, TMTC4, TNFRSF10A, TRIM58, TRIM6, TSPAN33, TTC21A, UMPS, UST, UTP11, VLDLR, WASHC2C, ZC3H12D, ZDHHC2, ZGRF1, ZNF135, ZNF155, ZNF33B, ZNF438, ZYX
Column: mmc11.xlsx-Table_S9-Unnamed_8
Caption: (blood and lymphoblastoid cells), with 85% also concordant for allele over-representation directionality (Figure 7D; **Table S9**)  Table S9. List of ATAC-QTLs that are eQTLs, related to Figure 7

Paper: PMC10726428
